Source: Rummagene, which extracts columns of genes from supplementary tables. Genes are given as human symbols even where the study used another organism, and not in the table's order.

Genes (83): PTEN, XRCC5, HDAC1, PIDD1, PPM1D, CASP9, KRAS, PRKCA, E2F1, SIAH1, TSC1, BRCA2, NF1, TNFRSF13B, ATR, BAX, HK2, MDM2, CCNG1, CDK1, ESR1, NFKB1, E2F3, MYOD1, TNFRSF10D, TADA3, TRAF2, FADD, PRC1, CDC25C, IGF1R, MYC, MLH1, SESN2, RPRM, TP53BP2, CRADD, EGFR, RELA, CDKN1A, CHEK2, TP53, RB1, TP73, FOXO3, BBC3, KAT2B, CCNB1, BCL2, BTG2, IL6, BIRC5, STAT1, CASP2, TP53AIP1, EI24, BCL2A1, BID, APAF1, PTTG1, BRCA1, FAS, DNMT1, PCNA, CCNE1, CCNH, ATM, WT1, JUN, MCL1, GADD45A, MSH2, CHEK1, CDKN2A, CDC25A, FASLG, SIRT1, MDM4, GML, TP63, EGR1, CDK4, TNF
Column: CTM2-12-e1095-s001.docx-1-Gene
Caption: the greatest decrease seen in HepG2 cells and no obvious toxicity in L02 (Figure **S1**)  Supporting Information.docx  Click here for additional data file

Genes (382): CARS1, NRP2, GPRC5A, STRA6, PPDPFL, SPAG4, IKBKE, ADPRM, COL3A1, ALS2CL, FAP, DOK3, KRT8, IFIT3, DDIT3, TRERF1, FSTL3, CYP27C1, CHRND, OLFML1, ACTC1, DKK1, CDK18, MMP24, MYLK3, GDA, TSLP, TNS1, ULBP1, PLK2, GJC2, ISG15, LAMC2, DAPP1, CDC42BPG, FRY, SEMA7A, WNT7B, WNT5A, CSDC2, EFHD1, TCAF2, TUBA4A, CASP14, SLC16A3, ZNF624, DHRS3, C1QTNF6, PLA2G3, SPACA9, NRG1, KCNQ1, ZNF264, SLC2A3, TGM1, WNK3, ALDH1A3, CCN5, PMAIP1, LMTK1, CSF1R, HRCT1, PGGHG, KRT15, PHEX, EDN1, MAMDC2, A4GALT, GDF15, EGLN3, FAM78A, GJB5, SAMD5, PHETA2, LIMS2, CDH5, OLFML2B, ANKRD1, DNMT3L, SYNPO, TNNC1, FAM167B, H2AC6, CHAC1, GRAMD2B, ALPI, BMPER, PLAC8, VSIR, BMF, TCF7L1, GGT5, VIT, SERPINE1, NMNAT2, ACTA2, ADORA1, TRAPPC3L, NPR1, KDM7A, MAGEB17, CEBPG, MUC4, NCCRP1, CAVIN2, CD82, TNFSF15, LMO7, LSP1, STEAP4, MARVELD2, UNC5B, RCOR2, DCN, ZNF425, ANGPTL2, ADGRG1, COL16A1, TMEM45A, MYO7B, MEOX1, COXFA4L2, FABP3, MAP2K6, HTR1D, TNFSF10, FAM25C, ADSS1, ZNF862, ALPP, HKDC1, FUT1, TRIB3, C5, PPP1R15A, TSSK6, RAPGEF3, SERPINF2, TNFSF9, HSPA1A, NPY4R, ZNF391, F2RL1, SPACA6, CXCL2, ANO7, RGS16, KLRK1, MPZL2, EXOC3L4, PITPNM3, ARHGAP18, FAM117A, AOX1, OASL, PPFIA4, ADAMTS4, INPP5J, ARRDC4, BEST3, KCNJ2, PSTPIP2, SDR16C5, INSIG2, CA9, SCIN, PADI1, PFKFB4, TOGARAM2, JPH2, KCNN4, BTG2, CD36, PTPRB, C5AR2, AVPR2, BNIP3, RASL11A, SERPINB5, CPA4, H3C4, GDPD3, HSPB8, C11orf86, IGFBP3, TNFSF13B, STING1, PDGFRB, HSPB7, EPB41L1, RASSF2, SLC2A5, SLC6A8, TNNT2, TAGLN, CATSPER1, KRT80, KRT7, EDN2, BBC3, VWA5A, H4C15, PPL, SLC7A11, KLF4, CDKN1C, SCNN1A, ASB9, S1PR4, NMNAT1, HK1, ZNF488, STXBP6, NFIL3, TCF4, IFI44, CYP2W1, TTLL6, PCYOX1L, KLHL30, HSPA2, PTPRQ, H2BC15, COL9A2, SH2D5, PHYHIP, DMBX1, PDGFB, GPR87, KLHL4, TNS2, COL5A2, EHF, FCGR1A, APBB1IP, C2orf72, FGD3, STOX1, PZP, NYAP2, FPR3, MYEOV, HPDL, ARHGDIB, SLC6A12, SLC25A6, WDR31, SYTL5, F2R, CYP1A1, STC2, GPRC5C, RNF39, PCK2, CDA, SLC7A8, GJA5, ST3GAL5, MAG, CD22, TRPM3, PLAT, FGFR3, AEN, PRKCB, PDE4B, SNCG, PSPH, KCNT2, KRT18, CAV1, GPRC5B, ELF3, PLEKHG4B, GPT2, ITGB6, COL9A3, CMTM3, NDRG1, HOGA1, PSAT1, PLAAT2, CORO6, ANKRD2, FN1, TENT5B, DOCK8, SLC39A10, SCN1A, TNS4, CSPG4, P2RY6, MPP7, ASNS, SESN2, PRSS23, KCNMB4, EPB41L3, NRXN3, SFXN3, ANXA8L1, STAC2, FOXN1, NUPR1, SLC12A3, CCDC88B, LRRC42, DMGDH, FGF21, DUSP9, ARNT2, PRSS8, DNAJC22, INHBE, MYLK, TMEM79, ADM2, TGFB2, UNC13D, AHNAK2, NCKAP5, SPON2, ZNF775, H2BC18, GRB7, GRTP1, ATF3, MYO1G, FGFBP1, GCNT3, PLLP, BHLHE40, IL7R, GJB3, ATP1B1, ASZ1, CMYA5, BCO2, MUC1, GABRE, TRAPPC6A, JUN, ANKRD37, OPN1SW, TXK, DNAI4, SYT12, CTH, ASIC2, HDC, PSG4, AP1M2, SPEG, NYAP1, H1-4, LFNG, SH3TC2, APLN, ASPDH, ZC3H6, AQP3, GSN, EGR1, BMP4, SFN, RHBDF1, KANK4, LOX, NIBAN1, YPEL1, C6orf132, NEK10, PPP1R3G, CD70, TGM2, MBNL3, ATP6V0A4, CEP290, RSPH3, SLC15A2, TINAGL1, CYP3A7
Column: CTM2-12-e1095-s002.xlsx-Sheet1-GeneName
Caption: was 60% in oroxylin A‐treated group compared to 100% in the control group (Table **S1**)  Supporting Information Table S2.xlsx  Click here for additional data file

Genes (379): CAVIN2, H3C4, SCN1A, INPP5J, BTG2, HSPB7, TRAPPC3L, KANK4, HSPA2, WNK3, NFIL3, STING1, GJB3, CARS1, AEN, JUN, DKK1, PADI1, TNNT2, PGGHG, LMTK1, RASSF2, DCN, SLC6A12, SFXN3, BNIP3, CD70, CYP2W1, MAMDC2, TGM1, BMF, C1QTNF6, SNCG, MYLK, SLC7A11, SPACA6, STXBP6, CHAC1, HK1, TSLP, TGM2, TCAF2, PSPH, PZP, FSTL3, C5AR2, TINAGL1, GJC2, FGF21, MPZL2, MAP2K6, CTH, C11orf86, LOX, DMGDH, CD36, NRP2, LSP1, HDC, IL7R, ADAMTS4, STEAP4, CRYBG1, TGFB2, GPRC5A, KLHL30, ASNS, BMPER, BHLHE40, ARRDC4, IFI44, SAMD5, GDPD3, FAP, EHF, A4GALT, PPFIA4, KCNQ1, ANKRD37, SLC16A3, PPP1R3G, TUBA4A, EPB41L1, GDF15, CDC42BPG, CDH5, PLLP, TENT5B, OPN1SW, TNFSF15, GDA, INSIG2, TOGARAM2, BCO2, FN1, SLC39A10, UNC13D, NUPR1, DNMT3L, WNT7B, NPY4R, ARNT2, ST3GAL5, SLC2A3, SFN, RNF39, NRG1, CASP14, TCF7L1, AOX1, ATF3, PHYHIP, PDGFRB, AP1M2, SYT12, PCK2, PRKCB, EDN1, TTLL6, MYEOV, PLAT, AQP3, SLC12A3, VWA5A, MMP24, LOC124904411, STAC2, COL16A1, H1-4, DUSP9, ALPI, UNC5B, LRRC42, MUC1, WNT5A, GRTP1, RAPGEF3, PTPRQ, TXK, MPP7, ISG15, EFHD1, CCN5, PRSS23, S1PR4, H2BC18, GPR87, ANKRD2, H2BC4, HSPA1A, OLFML1, TNS2, COL5A2, TCF4, KDM7A, CYP1A1, AVPR2, FPR3, CD22, CSDC2, CYP27C1, GSN, ACTA2, NPR1, TNFSF13B, SLC15A2, NCKAP5, GRAMD2B, GCNT3, KCNN4, VSIR, KRT8, OASL, DNAI4, HOGA1, HSPB8, TNS4, LIMS2, DOK3, PITPNM3, COL9A2, ASPDH, C5, SPAAR, PLEKHG4B, NYAP1, FCGR1A, P2RY6, CSPG4, PLAAT2, PDE4B, TAGLN, RGS16, HPDL, KRT15, FOXN1, PLK2, ANO7, FRY, ALPP, PDGFB, CHRND, SLC25A6, STC2, KCNJ2, ZNF775, SERPINF2, FGD3, CPA4, STOX1, STRA6, GABRE, PPL, PKD1L2, MBNL3, NIBAN1, ULBP1, PRSS8, GJB5, RHBDF1, PFKFB4, ASZ1, ACTC1, IFIT3, COXFA4L2, TMEM45A, PHEX, TNFSF10, RCOR2, BMP4, SERPINB5, SPAG4, CXCL2, NMNAT2, FAM167B, MAG, KCNT2, HKDC1, EGR1, LFNG, PPDPFL, PCYOX1L, HTR1D, TRIB3, FABP3, SPEG, PHETA2, KRT7, F2RL1, LMO7, WDR31, H2BC15, TSSK6, NRXN3, NDRG1, DAPP1, GPRC5C, ANKRD1, TMEM79, TNFSF9, NCCRP1, VIT, NMNAT1, MYO7B, SLC6A8, CMTM3, ADSS1, CAV1, SPACA9, ARHGAP18, FGFBP1, KLHL4, ZNF391, COL3A1, FUT1, CMYA5, SERPINE1, SESN2, AHNAK2, F2R, CDA, CSF1R, ZNF264, GGT5, LAMC2, FAM78A, DOCK8, CD82, APLN, DHRS3, SCIN, PLA2G3, PLAC8, PSTPIP2, ALDH1A3, KRT18, SCNN1A, EPB41L3, MEOX1, ATP1B1, CDK18, YPEL1, HRCT1, TRAPPC6A, SH3TC2, NYAP2, KLF4, APBB1IP, KRT80, PTPRB, SH2D5, NEK10, MUC4, MARVELD2, ANGPTL2, PMAIP1, KCNMB4, ELF3, MYO1G, GPRC5B, SPON2, ADORA1, PSG4, EGLN3, ZC3H6, MYLK3, MAGEB17, ITGB6, TNNC1, EDN2, ZNF624, ADGRG1, PPP1R15A, JPH2, ZNF862, ADM2, RSPH3, SLC7A8, SLC2A5, CA9, ARHGDIB, FAM117A, TRERF1, COL9A3, DNAJC22, PSAT1, C6orf132, ASIC2, BEST3, CEBPG, ATP6V0A4, SYTL5, CCDC88B, EXOC3L4, SEMA7A, ZNF425, GPT2, ADPRM, CATSPER1, SDR16C5, INHBE, ALS2CL, BBC3, TRPM3, RASL11A, DMBX1, CYP3A7, FGFR3, GRB7, CORO6, TNS1, H2AC6, CDKN1C, C2orf72, OLFML2B, IGFBP3, SYNPO, DDIT3, ASB9
Column: CTM2-12-e1095-s002.xlsx-Sheet1-geneID
Caption: was 60% in oroxylin A‐treated group compared to 100% in the control group (Table **S1**)  Supporting Information Table S2.xlsx  Click here for additional data file

Paper: PMC9619225
